Gene lists read by software from the paper's tables and supplementary files (Rummagene). Names were converted to human gene symbols, whatever the organism studied; row order is not kept.

Genes (12): ATM BRCA2 MRC1 PIK3CA PIK3R1 PPM1D PTEN RB1 RPL5 STAG2 TERT TP53
Column: cancers-13-04532.nxml--Gene

Paper: PMC8470497
